Paper: PMC9051620 (part 5 of 5)
Gene lists read by software from the paper's tables and supplementary files (Rummagene). Names were converted to human gene symbols, whatever the organism studied; row order is not kept.

Column: mmc3.xlsx-S2C_RNADSCUPdschyptpm2width-PROBE
Caption: See also Figures S1–S4 and Tables S1, **S2**  Table S2. Gene Set Enrichment Analysis (GSEA) output summaries and rank lists, related to Figure 1
Genes (893): FJX1 FADS3 BOK BOC HEBP1 SIX5 ADAM12 SPSB1 ZNF281 KCNG1 RPL24 NHERF2 TWIST1 FBXO46 PPP1R14B POLE4 CHAC1 CALB2 KAZN TMEM47 DYSF CCDC85B PLXNB3 DKK1 DSTN PYCARD DLGAP4 VIM STEAP3 ABCB6 TRPA1 GPSM1 RPS27 AVEN APLN MPLKIP TUFT1 YDJC FN1 STAT4 ZNF358 ZNRF1 PARP16 FBXL22 KCTD16 PPFIBP1 FGF2 RARA BBIP1 PIM2 SSBP4 PFKFB4 IQGAP2 TIMM9 PDK1 CDC42EP5 CACNA1H BCL10 PIAS3 COX8A CAVIN3 DYRK1B DNAJC9 DPF3 PAICS NDUFV2 ACYP2 S1PR1 CYRIB S100A4 ZNF470 ZNF775 MEX3B CDC42EP1 VAX2 FAIM PGLS SCD INSIG2 TMUB1 TRIM8 BGN PLP2 CLEC3B ARL4A SLC25A4 TSPO RHOBTB3 PLEKHO1 RARRES2 ZNF688 PTGFR ORAI3 DYNLT2B SAMD3 PAQR7 RAB33A RAC3 WWP2 ZNF624 MT1G PMP22 KLF15 KHDRBS3 YPEL3 PTH1R EPN1 ZNF575 NUDT7 KLF16 CYB5R3 RAB3IL1 SDR39U1 NDUFS7 SIK1 TUBB H1-0 BCAR1 TPD52L1 KLF5 PLOD2 DIPK2A BNIP3L UBXN6 BAD ITGBL1 TRIB2 ADM2 PRELID3A IFIT1 AK4 ZNF771 PINK1 HMGA1 HSCB BUD31 RRAS2 CNOT8 MAP1S SIX2 RBM43 NPHP3 PIAS4 PODN DEPTOR PRRT2 ZFP36 NDUFS4 COL5A3 ETV6 ZNF787 MSC PRKAG2 DUSP6 CLEC2B KRT19 PRR15 HMGN5 NOL3 PABPN1 ZNF581 PLK5 PABPC4 LIMD2 BHLHE40 ACD SQSTM1 ASS1 NXPH4 MBD2 SNX25 NMB HMGA2 CTIF DDIT4 ACAP3 EGR1 NOG FBXO6 MARCKS SNTA1 TGFB1I1 TMEM237 SSBP1 CDC42EP2 PACSIN3 RANGRF ARHGAP4 IL1RAP MYADM SGIP1 RPL9 RSL24D1 EFHD1 SPAG4 STC2 PYROXD2 ZFPM1 COL8A2 ZNF93 LACTB FTH1 NDRG1 OMD CCN2 GTF2IRD2B PIM3 LHX9 GCLC THOC7 ANKZF1 JDP2 ZNF395 RPL30 SAP30 KCNE4 MGMT HLA-A PPCS RPL38 PODNL1 SERPINH1 MYO1B CTDSP1 KDM4B CMKLR2 RNF208 SERPINE1 RPS29 PRR5L NEK7 TCF7L2 HTR2B DCLK2 ZSCAN18 PTGDS PTPRN RAB40C RAB20 GLS BCL7C COMTD1 NOX4 TRIQK RPL35 MT1X FAXC DHRS13 AGRN DACT3 CAMK1D RNF126 MMP23B EMX2 ENO2 MST1 ATOH8 CD55 PTMS ISCA1 DDB2 TMEM134 PFKFB3 DDT ITGA2B LZTS2 CTU1 TCEA3 TPRN VPS37B NEXN KRABD3 NPAS1 AGPAT5 ATF4 KLF2 MXI1 VEGFA NEDD9 TRIM47 NDUFC1 EFS HYI MAFF DDAH1 RNASET2 P3H2 AFF3 PRELID2 UAP1L1 TP53I11 NEGR1 PALM SNAPC2 PCBP1 TBXA2R IL7R CIRSR LIMS3 HMOX1 ARL4C KLHL17 SAMD11 ITGA11 DVL1 TRAM1 VEGFC CRLF1 PKM RGS4 B4GALNT4 RGS11 TAGLN COL5A1 GAPDH NEDD4L ARHGDIA AS3MT MT2A DCUN1D3 ATP5F1D ANP32B BTF3 SORBS1 ZNF579 ZFPL1 SMAD6 ABHD14B TSC22D4 DLX1 PPP1R3E PDLIM4 IGFBP3 GRAMD1A SOX12 ALKBH7 CWC15 RASGRP3 FRY OLR1 POLD4 SLC25A42 RPS15A KRT18 GADD45B SCARB1 OST4 MET SIAH1 NXN MSMO1 INHBB TATDN1 DDIT3 RPS27L WNT3 NHP2 KLF6 HLA-C PPDPF PDLIM2 PIGP UPP1 ABI3BP ALDOC RASSF3 SYF2 LIMA1 RILPL1 PKP4 PLAAT3 ACTG1 RCC1 B4GALT4 NDUFB7 NT5C FZD8 RUSC1 INHBA PRRX2 MAP6D1 BOLA3 GAS2L1 DES SLC6A8 IPPK SSC5D H1-2 HDDC3 NFIX PFKL FNDC10 EMC10 EZR SLC38A5 TMEM60 WNK4 FOXC1 HOMER3 PPP1R15A FAM110A SORBS3 ZBED11 CSRP2 CALHM6 ICAM5 FMNL2 SLC25A1 GATD3 IL11 APCDD1L SEMA7A ALKBH5 KIT OGFR LASP1 MAP6 EPHA2 TRNP1 PRICKLE1 SLIT3 PPFIBP2 LOXL2 GATA6 LHFPL6 SKI CACNA1A CTXN1 FZD7 FOSL1 BEX1 PIP5KL1 TMEM44 NUPR1 MT1M C1orf56 ZFP36L2 TOX PXN RGS19 CHCHD2 NR2F6 MNT ATP10A PPP1R3C MRPL33 MARK4 SPSB3 SDHAF4 SPON2 BNIP3 MYL9 MAP3K1 IMP3 IDUA ARHGEF19 ATP5IF1 ADAP1 GYS1 CGREF1 VASP ZDHHC8 BST1 GYPC BBC3 SAMD4A ENO1 PLBD1 H2AC6 MIF COX16 HES4 CDKN2A HSPB1 BAIAP2 TMEM240 CBX8 CNN1 DMD CBR3 MCU STC1 MEAF6 SLC31A2 ADM NACAD STMN3 ZC3H3 KLC1 GABARAPL1 ZNF414 RHPN2 SH3BP5 AXIN1 HPCAL1 PPP2R5B CYGB LACTB2 EFNB1 SMS PFKP ZBTB2 PEA15 RASGRP1 CITED4 CHRAC1 SLC7A6OS NANOS3 ATP5ME SKP2 ZNF524 BHLHE41 UNC119 HILPDA CDKN2B ID2 MOSPD3 LYPD6B S100A11 MZT2B COXFA4L3 CEP250 GPI JCAD FSCN1 MZT2A MEX3D FAAP20 PHLDA3 FAM162A PITX2 RPP25 NOP53 INA POSTN NPM1 RPS19 CCN4 NEK11 HAUS7 BDNF TSR3 NUAK2 ZNF668 MATN3 JADE1 KCTD11 MAMSTR ACAD11 ANKRD12 CDKN1C LPIN3 JOSD2 SLC2A3 THOC6 ARL8A CFAP410 SPEF2 HUNK UCP2 SLC75A1 IMMP2L ADPRHL1 EPS8L2 OSR1 NPAS2 NPDC1 ARID3A CD200 OPN3 COMMD6 IER2 GGN YPEL1 SIRT2 TICAM1 TFAP4 ALDH5A1 RPL37A PPME1 IFNGR2 RPL12 ANGPTL4 CCDC90B COX17 PHLDA2 SHB NAB2 ZNF667 CLIC3 SLC7A5 MYPOP NTF3 ILK PPP1R3G PAPLN CAV2 SNAP23 PPP1R3B CEBPB SPART ADORA2B PGK1 EBF1 PHPT1 ZNF593 PPP1R18 AFAP1L1 BRI3 RPL26 ZNF580 DPYSL4 RSL1D1 PLOD1 ADAMTS7 TAMALIN ERO1A TP53I13 HSPB8 LIMS2 ENDOG EFNA3 IPO4 EDIL3 LMCD1 PNRC1 COBLL1 HDHD5 POLI RDH14 CCNG2 STARD4 COL27A1 ANKRD37 ECM2 MTA1 ADAMTSL5 INKA1 RPL14 MGAT2 SMTN CDKN1B COL1A1 MTRES1 ENC1 SYNC H2BC5 S1PR2 SH3BGRL3 RPS21 SNAPC1 VPS37C PPP1R14A SEL1L3 TRAF5 COX5A UACA CREB3L1 ARL4D RUSC2 TEX2 RPLP2 SLC39A13 CST3 NUAK1 ACTC1 AMOTL2 HOMER1 STXBP6 TBKBP1 REX1BD SLC6A6 PTRHD1 ELK1 TAMM41 MPG ID4 THAP8 CHCHD10 ARHGAP22 ST3GAL6 FAM171A2 AMPD3 JPH2 HOXA13 PLXDC2 COTL1 ASPN TPM2 OXTR RPL39 HSF4 IRF2BP1 PDLIM7 ID1 RAB24 TMEM50A CA9 PDE1A NKAP SPINT2 ING2 GLIS2 LGALS3 CA12 PKNOX2 CARHSP1 FADD SPEG TAFA5 FLI1 LRRC1 SERPINE2 LRIG1 TIMP1 RPL13 SAMD1 LRRC32 CKB MKX SNAI2 FAM89B EPOR C8orf58 FAM13A TMED1 SFT2D3 ZNF428 ACTA2 MGAT3 NDUFB4 TPGS1 SFXN3 CADM1 WSB1 COX20 MAMDC2 SLC2A4RG JUNB MTIF3 ZBTB7A LRRC24 CCDC107 MT1E SLC2A1 LCE2A ARHGEF37 SCN9A BSG HIC1 TMEM178A CNN2 BBLN KCND3 AZI2 OFD1 TXNDC17 PXDC1 TSPAN2 PPIB UBL3 CSTB PLEKHA7 ALDH3B1 KLF7 CBX4 S100A6 ZNF224 LOXL1 VGLL4 UQCC3 SMAP1 PFN2 CDC42EP3 RPL27A JAM2 FHL3 ALPK2 HOXA10 C15orf61 ZNF215 C1orf35 RRAS PCGF2 MAP2K1 LPAR6 DDX41 RPS24 HAGHL COMP ERCC6 HAPLN1 POLR1D ANXA2 SYDE1 TMEM160 PCOLCE SPRY1 MRPL12 ALDOA SLC45A1 WTIP FGF9 RFX2 SPOCK1 ZNF205 ETV5 MAFK H1-10 LBH HEXIM2 NTM JUND DIO2 ZNF768 SOCS1 NUDT19 PTX3 DPT CEBPD NPEPL1 MAPRE2 TMEM200B LGALSL VLDLR H2BC12 POLR1G GNG5 ZNF703 ZNF804A PRR7 LPCAT2 DARS1 GTF2IRD2 COL4A1 ZNF628 ANAPC15 TES INAFM1 C11orf87 SMAD7 RNF122 HTRA1 HVCN1 CLIP3 MXRA7 COL11A1 TCEAL4 SLC16A3 NICOL1 WEE1 FNDC4 ZNF219 NUDT14 CDH6 CITED2 S100A10 WIPF2 MSANTD3 RASSF7 CAVIN1 RPLP1 SIGIRR RGS10 IFI44L TMSB10 GCHFR HACD1 RAB3A FGF11 RPS7 LDHA HK2 SH2D4A FKBP3 HSPB6 AP3S1 FHL1 AMDHD2 CPTP SNRNP27 SPP1 CLU TESK1 VWA1 MT1F TST ISM2 CAMK2N1 FSTL3 RABEP2 PCSK4 RWDD1

Column: mmc3.xlsx-S2D_esfnortpm2width_siPGRDOWN-PROBE
Caption: See also Figures S1–S4 and Tables S1, **S2**  Table S2. Gene Set Enrichment Analysis (GSEA) output summaries and rank lists, related to Figure 1
Genes (512): DPY19L4 PC NT5DC3 BMF SMCR8 PGD SLC2A8 APOL1 PDE4D NCOA2 BCAT1 CTSC CUL7 EIF3L TXNIP DNAJC19 HHAT UBE2D1 LRRK1 NUP50 SLC38A4 NAXD EIF4B FBLN2 DYNC2H1 ALMS1 PLSCR4 RNF150 CHD9 FBXO30 MRE11 LARS2 SLC22A23 RTTN HAT1 USPL1 CEP44 LAMA2 CCNG1 ZFAT INSR PNMA1 BTBD2 ADARB1 PABPC4 SACM1L LDLRAD3 TNFAIP3 RACGAP1 C1R SOX5 ARHGEF19 CRISPLD2 PARP16 RPS6KA5 OSBPL9 TTF2 NDC80 RERE IP6K2 CRNKL1 SSR1 PLEKHG3 NLN CDH13 PDGFRA LARGE1 WWTR1 ASB7 MKX SULF2 TOMM40L USP7 TMEM164 TWIST2 TRAF3IP2 FOXK2 EFEMP1 OSBPL10 HPS3 GUSB EIF3E YTHDF3 LRBA TSPYL2 JAK2 TBL1X ECPAS RCL1 EXD2 CALCRL PLAAT3 HOXA10 FBLN1 TRAM1 UGGT2 SAXO6 CPXM1 BAIAP2 GTF2F2 EEF2K LRIG2 SMCHD1 UBE4B ZRANB2 MASP1 RPN2 DDX6 ERMAP ULK2 ABHD5 PIK3CB ADGRG6 METAP2 PHF14 CHN1 LTBP4 ZHX2 FKBP5 FRS2 SYNE2 FNDC3B MAN1A1 SVEP1 MAML3 CDC42SE2 COL14A1 IL6ST SERPINF1 GALM NFKBIA RAD54B SEPHS1 DNAJC7 PDZRN3 SOCS6 PDSS2 INTS11 DPYD NCAPG TLE2 THSD4 JADE1 ATG13 MYOCD FGGY VPS13B MID1 JAM3 CACNA1H LMOD1 REV3L PRPSAP1 CDKN1C VAT1 LANCL2 DNMBP WTAP LHFPL2 ITGBL1 TFPI HTRA3 UBE2H WWOX CDH11 HDAC1 TMED10 ARSD RPL6 CDKL1 IL15RA TXNRD1 ROR2 TMEM65 SLC35A4 SUV39H2 KPNA2 DERL1 NISCH CEP83 EZH1 ENPP1 PPP1R12A MBD5 SOCS7 SAMD11 CRYL1 TAF8 SCAI RYK ZNF652 CTNNBIP1 TMEM98 CLSTN3 NRP2 SUMF1 PTPN2 STAT5A SAMD8 RIC8B VPS35L TGFBI AASS TBC1D2B FYN PSD3 AGL STAT5B SEMA3C CDK6 MAMLD1 ADCY3 MFAP4 CALCOCO2 SFMBT1 SYT1 GALNT10 SNAI2 PIK3R1 TMEM39A COL18A1 TET2 GALNT2 SOX13 OSBPL5 CAPN7 SSBP3 IRS2 HSD17B11 EXOC6B TNFAIP8 ZDHHC7 CAT IREB2 PRIM1 DDX10 BLM TSC22D3 SERINC5 C1RL NEGR1 PALS1 NRG1 VPS26C PWWP2A SINHCAF NUMBL RBBP6 FAM13A NOD1 RAF1 LTBP2 STX6 SCAP ZEB1 NUDT12 IGF1R COL5A1 KTN1 ATR SEMA6D LTBP1 MLH3 ZSWIM6 NIN SUN2 PTPN4 ESD CNOT6L PATJ CIT JUN DIAPH2 PTPN13 FBN1 VPS54 EXOC4 LCORL FOXO3 TXNDC16 DCN PBX1 RGS2 RAD21 MAST3 TNS2 PLEKHA5 PAPPA PRCC MMP19 RNASEL NFE2L1 PHLDB1 CXCL1 LRIG3 SCYL3 LPAR1 ITGB8 PLOD2 MBP FIGN IL7R SNX21 TNPO1 SLC9A6 ERMP1 WASF3 MAPK7 UST BARD1 LAMTOR3 VCAN SPICE1 PANX1 RPL27A TCF7L2 GLIS1 COL3A1 ARHGEF7 HOMER1 ARV1 TRIM45 CSNK1A1 GASK1B SLC35A3 CCBE1 SMAD9 HDAC4 ABCC9 HIBADH ADAM12 MDFIC PYGL COL7A1 BCR ANKRD28 RNF38 CHST7 ADI1 LAMB1 TUT4 UFM1 DYNC1H1 SH3BP5 ULK4 GMDS KHDRBS1 KAT6B JAZF1 CBX1 PTMA FBXO32 TRIM25 PDLIM1 ZNF507 STIM1 FRRS1 PTGR3 SPOCK1 PEMT CYP20A1 TFAM SLC6A6 PRPF8 PISD SNTB2 RXRA COL5A2 TRPC4 TLE1 TPST1 LCLAT1 LMAN1 ARFGAP3 INTS8 ZNF532 SNX29 RHOQ GJC1 MRTFA MRPS27 YAP1 HMGN3 ARFGAP2 VEZT BTRC SNN PDK4 NHS NAGLU GRK5 TP53BP2 RBL2 ZBTB47 SIK3 ASH1L SLC7A8 P4HA3 AUH TRMT11 F3 CMBL NFE2L2 SIDT2 USP40 ATP11B HELZ TRHDE RNF20 LRP12 AHCY NNT HAND2 ZNF3 TP53INP1 ACLY FOSL2 ERBIN CRCP ERCC6 C1QTNF7 NOC3L TUSC3 TRIM56 TYW3 GRIA1 PPM1H TNC PGR JADE3 SPTLC2 KCMF1 KITLG FXR1 ATF6 MET PRTFDC1 ATRN PSMC5 OBSL1 PTGER2 STXBP4 NPR3 TGFBR3 DNAJC14 LPAR6 ADAMTSL4 RALGPS2 UBE2C NFIL3 EFNA5 DHX35 LRRC17 ZNF385D ID1 SLC44A1 PTPRG CLSTN1 VPS13A NID1 GNA12 CACHD1 TMX1 TRIP11 SYTL4 PLAG1 TMEM45A CD44 LHFPL6 PTGS1 NIPAL2 GPR161 SAT1 LOXL1 DDR2 ZNF503 RNF182 ITPKC HIPK2 SEMA5A ECE1 ANKRD46 MCC ERI1 PLEKHA1 FBLN5 TMT1A PHKA2 CARHSP1 NBN FBXL14 TOP2B SH3D19 IFT38 FKBP14 STAG1 PRSS12 CAB39L CMIP RECK MAP3K4 ASB1 CD109 STAT3 SLC39A11 SECTM1 HERPUD2 ITGA6 PTPRU NBAS CPD IMPA2

Column: mmc3.xlsx-S2E_esfhyptpm2width_siPGRDOWN-PROBE
Caption: See also Figures S1–S4 and Tables S1, **S2**  Table S2. Gene Set Enrichment Analysis (GSEA) output summaries and rank lists, related to Figure 1
Genes (487): SEPHS1 CMBL UBE2H SNTB2 SCAI CLEC3B PBX1 LMAN1 SSR1 HDAC4 REV3L FIGN VEZT TCF7L2 PER1 MAMLD1 SLC38A4 IREB2 SEMA3C PRPF8 DYNC2H1 ZNF3 RXRA RIC8B WTAP TIPARP BARD1 RNF20 TXNRD1 PC JAZF1 SPOCK1 CSNK1A1 NFIL3 C1QTNF7 MEIS1 CPD GRK5 BMF PRPSAP1 FYN ITGA6 STIM1 YTHDF3 ZNF503 PPM1H TP53INP1 PARP16 SLC44A1 TLE2 CRYL1 FOXO3 PDSS2 TRMT11 EIF3L LANCL2 MYOCD CALCOCO2 LOXL1 RPN2 CRCP SLIT3 SSBP3 PDGFRA TP53BP2 COL5A1 IFT38 ECE1 VAT1 PIK3R1 DERL1 LRIG2 FBLN5 GALM MMP19 SIDT2 NRP2 SAXO6 MLH3 TTF2 SLC35A3 UBE2C SLC39A11 UFM1 RRAS2 TSPYL2 CLSTN3 LCORL LTBP4 DNMBP SAMD11 STX6 NUMBL BCR KITLG ITPKC LRRC17 LRBA ADCY3 SERINC5 CUL7 ALMS1 COL18A1 GJC1 CACNA1H TAF8 ZDHHC7 LHFPL6 UGGT2 APOL1 HOXA10 CAPN7 PLAAT3 ABCC9 DIAPH2 PYGL ARHGEF7 TMEM164 CDC42SE2 TRIM56 IP6K2 PHF14 ZNF507 FXR1 ZNF532 CALCRL PALS1 SH3BP5 SINHCAF VPS13A CYP20A1 EXD2 CTSC TMEM65 CIT TNFAIP3 IL7R TWIST2 PDE4D ZBTB47 KHDRBS1 ECPAS CD109 HSD17B11 OSBPL9 GALNT10 SNN NUP50 EFEMP1 COL7A1 FBXO32 VPS35L CMIP PCDH9 NEGR1 CCBE1 ADARB1 ERBIN NISCH MET TRIM25 ULK4 NNT ARHGAP20 GALNT2 LDLRAD3 KPNA2 AGL ZRANB2 SMAD9 HIBADH NIN CRNKL1 NRG1 EXOC6B ENPP1 NDC80 GPR161 IGF1 GTF2F2 ATF6 RECK STXBP4 NIPAL2 GMDS SUV39H2 OSBPL5 STRA6 SUMF1 JUN STAT3 PISD CAT CDKL1 EIF3E SPTLC2 COL5A2 SOCS7 JADE3 SLC9A6 OSBPL10 TNFAIP8 RBBP6 ESD CARHSP1 PLEKHA1 PLOD2 CHN1 ASB1 DPYD SMCHD1 NID1 LARGE1 SEMA5A MCC IGF1R TRPC4 LPAR1 PGD ZEB1 ATR PIK3CB SOCS6 CHST7 IL15RA TOMM40L PSMC5 ABHD5 HTRA3 CLSTN1 FOSL2 LRRK1 RACGAP1 TOP2B ERCC6 ADAMTSL4 TMED10 GNA12 LAMA2 HIPK2 PGR PABPC4 CTNNBIP1 PHLDB1 TUSC3 ACLY NFE2L1 ATP11B TRAM1 PRIM1 DPY19L4 ERMP1 GASK1B MANSC1 SLC2A8 BTBD2 MASP1 RNF150 ATRN AHCY HPS3 SUN2 IRS2 SMAD6 BCAT1 PRSS12 CEP83 UBE2D1 RAD21 KCMF1 TNC HAND2 LHFPL2 CBX1 NLN TLE1 FBN1 JAM3 SH3D19 INTS8 MRPS27 UST RALGPS2 DDX6 DNAJC19 TMEM98 FRS2 YAP1 CRISPLD2 WWOX SAMD8 NAGLU EXOC4 ANKRD28 UBE4B ID1 PEMT SNX21 FBXL14 SCAP EZH1 ANKRD46 CAB39L SNX29 WASF3 RYK HAT1 SPICE1 LTBP2 PAPPA PLEKHG3 RCL1 BLM SNAI2 FBLN2 HDAC1 TXNIP ATG13 FBXO30 PATJ COL3A1 VPS26C FAM13A TBL1X BAIAP2 USP7 ZFAT NFE2L2 ADAM12 MFAP4 PTPRG RHOJ TMEM45A ITGBL1 WWTR1 ADGRG6 BTRC TGFBI MDFIC SOX13 NUDT12 MAP3K4 RERE SIK3 TFAM STAG1 PLSCR4 METAP2 JADE1 PTPN2 ARSD LTBP1 F3 SACM1L SAT1 NBN HOMER1 EIF4B NAXD LARS2 OBSL1 LPAR6 STAT5B LCLAT1 PRCC CEP44 ARFGAP2 NALCN SLC22A23 NOC3L TRAF3IP2 TPST1 NFKBIA RPL27A DDR2 SERPINF1 TSC22D3 FBLN1 MAN1A1 CCNG1 LRIG3 FOXK2 ERI1 TOM1L1 LAMB1 TBC1D2B PTPN4 IMPA2 LRP12 NOD1 TLCD2 DDX10 FGGY ULK2 KAT6B RBL2 MRTFA PWWP2A SLC6A6 CDH11 USP40 GUSB PANX1 SEMA6D PSD3 PLEKHA5 VPS54 ASH1L CDK6 ARHGEF19 TGFBR3 PRTFDC1 ERMAP VPS13B RHOQ KTN1 PDZRN3 SLC35A4 FBXL22 SFMBT1 TNS2 RNF38 HELZ HMGN3 DCN DYNC1H1 PTGR3 RPL6 FNDC3B COPS5 NT5DC3 C1RL P4HA3 IL6ST PTPN13 PNMA1 DHX35 PLAG1 NCOA2 ZNF652 HEXIM2 LMOD1 DNAJC7 RAD54B USPL1 CORIN ZSWIM6 ADI1 JAK2 RAF1 MBP DNAJC14 SYNE2 MAPK7 EEF2K TRHDE EFNA5 AUH ASB7 CHD9 PLEKHA8 MID1 MKX CNOT6L TMX1 PPP1R12A C1R VCAN TNPO1 TUT4 TFPI PTMA ARV1 PHKA2 TRIP11 CD44 RTTN STAT5A NBAS RNF182 TMEM39A PDLIM1 CDH13 HERPUD2 ARFGAP3 HHAT LAMTOR3

Column: mmc3.xlsx-S2F_dschyptpm2width_siPGRDOWN-PROBE
Caption: See also Figures S1–S4 and Tables S1, **S2**  Table S2. Gene Set Enrichment Analysis (GSEA) output summaries and rank lists, related to Figure 1
Genes (519): ZRANB2 TFAM RYK NFKBIA KHDRBS1 SLC6A6 SLC22A23 STAT3 PNMA1 AGL LRP12 SLC7A8 SPOCK1 ACLY DYNC1H1 IP6K2 VPS35L FBLN2 TOMM40L P4HA3 TMEM45A LRBA USP40 CDC42SE2 NIPAL2 SMCHD1 RASL11B HELZ INTS8 ZBTB47 PC NID1 SAXO6 MANSC1 PDZRN3 HIBADH USPL1 PTGER2 CCBE1 RIC8B SLC2A8 TP53INP1 GJC1 INSR DNAJC14 ARV1 SULF2 LTBP4 BAIAP2 PLEKHA8 RPN2 JAM3 ALPK2 TCF7L2 NBN PLOD2 KLF15 HAT1 SCAI RACGAP1 ID1 NFIL3 WWTR1 NFE2L2 STAT5A EIF3L PLEKHA1 PHKA2 RAD21 ZEB1 VPS13A AUH PRTFDC1 RGS2 CIT VPS54 GLIS1 CD109 NUDT12 GRIA1 UFM1 COL14A1 MLH3 PRPSAP1 CUL7 TSC22D3 DERL1 ERMAP RNF20 PSMC5 JAZF1 CDK6 TP53BP2 TRIM56 TRHDE SLC38A4 FRS2 ITGBL1 NDC80 KITLG CRYL1 MBP PALS1 BARD1 ATRN TFPI BTBD2 PLEKHA5 NALCN VCAN CTSC TNPO1 JUN LAMTOR3 NUP50 TUSC3 PDSS2 MAN1A1 PIK3R1 TAF8 ERCC6 YAP1 MAMLD1 SPTLC2 GALM AASS PTPN13 CDKN1C LAMA2 ECE1 CCNG1 CEP83 ZNF507 SUN2 PATJ SEMA6D RECK SIK3 ADAMTSL4 ZHX2 PRSS12 SCYL3 ADAM12 HTRA3 SLC39A11 LARS2 CYP20A1 SEPHS1 ZBTB4 TGFBR3 IL6ST MFAP4 METAP2 RHOQ LOXL1 IRS2 RRAS2 CNOT6L CHD9 SOCS6 LHFPL6 SYNE2 TRAF3IP2 TMX1 DDX10 MAP3K4 WTAP TMEM65 DISP1 JADE3 EEF2K ARFGAP3 CDKL1 PSD3 LRRK1 PLAG1 FAM13A ITGA6 GMDS NRG1 SSBP3 NIN TMEM39A LTBP1 COL5A1 JAK2 DNAJC19 IGF1 ESD SETD3 FBXL14 FOXO3 RNF150 VPS26C APOL1 JADE1 NOD1 HDAC4 SUMF1 SH3D19 CMIP RXRA ROR2 ARHGAP6 LPAR6 TNFAIP8 UBR3 ADGRG6 PGD BCR UST SECTM1 LRRC17 CRISPLD2 SEMA5A SNTB2 MKX TMEM98 ANKRD46 EXOC4 EXD2 CHST7 NUMBL ARFGAP2 DDX6 LMAN1 WASF3 RTTN MYOCD ASH1L SYTL4 RALGPS2 FYN TTF2 SLC35A3 SACM1L YTHDF3 PTGS1 FBXO32 TXNIP IL7R CORIN SYT1 CHN1 KLHL17 RBL2 PYGL ECPAS EZH1 UGGT2 PPP1R12A PGR OSBPL10 MDFIC MFSD2A FBLN1 DDR2 LRIG3 SMAD9 ABHD5 PLSCR4 SNX21 UBE2C FIGN MET SNX29 NT5DC3 TRMT11 SSR1 NFE2L1 KNDC1 ARHGEF7 TLE2 CACNA1H PEMT PDLIM1 MCC CARHSP1 RNASEL NISCH DPY19L4 ERBIN PRCC CALCOCO2 KCMF1 PWWP2A CLEC3B EFNA5 TPST1 F3 REV3L OBSL1 USP7 TUT4 PANX1 PTPRU LDLRAD3 STXBP4 GNA12 NCOA2 CDH11 SPARC SFMBT1 SIDT2 UBE4B CLSTN1 FBLN5 EIF3E IGF1R SAT1 SLC9A6 ADARB1 CLSTN3 STRA6 KTN1 UBE2D1 DIAPH2 BMF SOCS7 CALCRL PLAAT3 TOM1L1 PCDH9 OSBPL9 COPS5 GUSB ZFAT PHF14 NNT FGGY FNDC3B NLN ERMP1 FBXO30 LARGE1 PLXNC1 PER1 RCL1 MRPS27 STX6 PTPN4 KCNMB4 TGFBI CDH13 GALNT10 IMPA2 PLEKHG3 LTBP2 STAT5B HPS3 ULK4 ITPR1 C1RL RAD54B SH3BP5 NRP2 LCORL CAPN7 ZSWIM6 CRCP TNS2 RNF38 ERI1 TRIP11 DNAJC7 KAT6B NEGR1 CSNK1A1 OSBPL5 PIK3CB RASL10B HERPUD2 FBN1 LAMA4 PDE4D ARHGAP20 LANCL2 ABCC9 CAT FXR1 CAB39L PHLDB1 NAGLU HOMER1 ZNF503 LMOD1 SERPINF1 ZBTB20 PTPRG UBE2H SLIT3 TLE1 GRK5 NAXD HMGN3 SPEF2 TRPC4 ITPKC CBX1 EXOC6B IGFBP2 LCLAT1 MBD5 VEZT SVEP1 ATP11B PABPC4 SNAI2 RERE ADI1 SLC44A1 CACHD1 ATF6 ENPP1 PTPN2 SINHCAF TXNRD1 EIF4B CMBL TWIST2 TRAM1 MASP1 NPR3 GALNT2 TRIM25 GTF2F2 ARSD RPL6 TYW3 NBAS COL18A1 PDGFRA MRTFA PRPF8 MMP19 ZNF652 ATR ZNF3 FBXL22 ANKRD28 ATG13 PISD PBX1 HOXA10 TSHZ1 SAMD11 SMAD6 NOC3L TBL1X AHCY CTNNBIP1 BTRC TMEM164 ULK2 C1R LPAR1 COL3A1 LHFPL2 STIM1 TET2 CPD VPS13B RAF1 HIPK2 TMED10 PRL RHOJ SOX13 LAMB1 ALMS1 DCN CRNKL1 STAG1 IFT38 DPYD MAPK7 ZNF532 RPL27A LRIG2 HDAC1 ADCY3 TSPYL2 DHX35 COL7A1 VAT1 PARP16 TOP2B TNFAIP3 ASB7 NUP37 FOSL2 IREB2 C1QTNF7 SEMA3C EFEMP1 ARHGEF19 MID1 ASB1 CEP44 FOXK2 DYNC2H1 PTMA RBBP6 CD44 HSD17B11 RNF182 HEXIM2 ACSS1 HAND2 TNC SNN SAMD8 SCAP BCAT1 TMT1A SPICE1 GPR161 WWOX DNMBP

Column: mmc3.xlsx-S2G_esfnortpm2width_siPGRUP-PROBE
Caption: See also Figures S1–S4 and Tables S1, **S2**  Table S2. Gene Set Enrichment Analysis (GSEA) output summaries and rank lists, related to Figure 1
Genes (477): CPNE7 ORAI1 KIRREL3 ASTN2 PLAGL2 BAIAP2L1 VPS53 SORT1 EMP1 PKD2 FUNDC2 LRP3 DLC1 RPL26L1 DDAH1 RNF24 HHIP MCTP1 MTSS2 DIP2C HERC3 ANO6 TRIM14 TSPAN14 TNFRSF19 ELOB HDAC9 DPP4 ARHGAP24 ARHGAP18 MAP4K3 DUSP10 CDK15 PRELP SRGAP1 DENND2B TXLNG SETDB2 AP2S1 DYNLL1 NOX4 SLC25A25 GBP4 EPB41 EXTL3 MYO1B MIPEP GNAI1 CNST FAM20A ELOVL6 MMP11 ARFIP1 SUSD6 CEMIP AP4E1 GABARAPL1 ABCA9 ANXA2 PGM2L1 AFF3 SPRY1 DOT1L CLEC2B S1PR1 GREM2 HPCAL1 LRRC8C HEXB FXN DPP9 ATP6V0E1 BICD1 CHCHD10 NCALD HSPA2 GIPC1 BIRC3 SLC41A3 TAGLN XAF1 ACSS3 DKK3 EXT1 RAB8B NRBF2 DOCK10 BCL6 ETV1 C1QTNF6 INF2 EML5 PLSCR1 IFI30 KLF13 CASP1 PDLIM5 PRKCE PLAT LRRC32 SH3RF3 SCOC RARB PIP5K1C CREB5 UBASH3B SEC62 SNX8 SACS AAGAB DSE CA12 LMCD1 ARNT2 SALL1 CALM2 SULF1 RCAN1 SCFD2 FMN1 LPIN2 DENND1A FRMD6 SHB TBX2 PPP1R12B AFF1 SGK1 ATP6V0A1 ITGA11 ZFHX4 PDGFC RFTN1 LACTB MDM2 UTP25 MGAT5 SPTBN1 GNG2 MOXD1 TBC1D1 DOCK4 TRIB2 DOCK5 RAI14 ST6GALNAC5 SCLT1 EPN2 LRRFIP1 ZFAND6 BCL3 NTN4 NPC1 THBS1 TBC1D8 VAT1L MYL12B PELI1 HAUS6 GLIS3 CDR2 HERPUD1 NIBAN1 SPATA13 CDYL PCNX2 CCDC91 ABCC4 DENND2A MEF2D NUAK1 LDHA ELK3 ARHGAP10 PLCL2 CBLB GMEB1 SAMHD1 NTM PTPN1 PPM1B CORO2B RAB23 BICC1 MYO6 MAMDC2 ZNF365 SLC38A1 FCHSD2 TNFRSF1B LIPA CAMK2D ADCY9 MYO1D HSBP1 MAP7D1 KHDRBS3 NT5E ILRUN MYH9 FTH1 PRELID3A TRNP1 SFI1 SH2B3 HIGD1A GSTO1 B3GNT2 AFAP1L1 RMI2 SHC4 PKIG WLS TSPAN15 NEK6 GULP1 IRF2BP2 PRR5L SPRED2 DCBLD1 MPHOSPH6 ADAM19 ITPRIP ENAH SLCO3A1 ARHGEF12 ANK2 C1orf198 LMO7 FNIP2 GMFB PHACTR2 MYO10 JPT1 MAP4K4 LAMA1 RNF145 ETS2 ZNF438 FGF1 HGF CCND1 IL13RA1 NAV2 GADD45A HUS1 ATP6V1E1 SAMD4B PTDSS1 HMCN1 VAC14 NCKAP5 CHST3 SH3PXD2B PTPN9 ARHGDIB VSTM4 NDRG1 CYP4V2 CD55 ITGA3 MME HMGA2 FBXW7 DGKH USP14 GLRX2 MT1E NT5C2 TAB2 ZFAND5 CARD16 SGIP1 CCNK CEBPB PAK2 CEP97 AGAP1 WBP4 CCN1 CHRM2 SLC12A8 EPAS1 FHL2 ECI2 PDGFRB LIMK1 EDIL3 TNIP1 RHOBTB1 YIPF4 FOXN3 CCND3 RBM19 PLCB1 UGDH ARK2N CDK17 ARHGEF17 ETS1 RTN4 RB1 DNAJB6 LNPK YWHAB YWHAZ CCN4 ATP6V1H ATP9A MYL12A GADD45GIP1 MGAT4B MAP1B INSIG2 PAG1 LY6E ZBTB38 HIP1 STAMBPL1 GYPC POLR2L TAOK3 PPP2R1B DCUN1D3 TMEM60 ADSS2 SYNPO2 LMO4 DRAM1 WDFY1 DHX37 PCDH18 SYT7 TLR4 PLIN2 EGFR RAP1GDS1 UBAC2 CHMP4B AKAP12 DGKI ISLR SLC8A1 CEMIP2 PITPNC1 HDAC5 NCKIPSD DAD1 ADM ELK1 MAP2K1 BCKDK CDH2 LATS2 COL11A1 TEK TLR6 CSMD2 SLC67A1 NLK FOXN2 BACE1 RAB11FIP2 ADAM17 PLAU GPR183 ENG ARL13B MTUS1 EDNRA CPPED1 DAZAP1 PLOD1 NTF3 PSMD14 DHCR24 LPCAT2 IQGAP2 KCTD9 CBX7 CHST15 DZIP1 VCPIP1 PCSK7 SNCAIP DENND5B UBE2E2 CDC50A ITGB5 NEDD9 CAPN2 KLF6 RICTOR MYOF SH3BP4 VCL TMEM120B WEE1 TRIB1 ERRFI1 CTR9 TRPC6 HK2 RIN2 ATP10D DUSP16 MEGF9 SSH1 ST3GAL1 SNTB1 ABHD4 ITGA2 PDE4B RUNX1 DOCK2 RAB31 CEP120 LEMD2 PICALM FAM53B SPP1 MAPKAPK2 CDCP1 STARD13 VOPP1 PPFIBP1 CAVIN1 SLC7A11 SDC4 BAK1 STXBP5 PPME1 MYO1E MCOLN1 OSBPL8 PTPRJ TNS3 NEDD4L GK DES BCL2L1 DLG5 TNFSF4 FRY CHSY1 UBLCP1 PRKAR2B MACF1 CPEB4 TRAPPC9 MT2A IGF2R SCARB1 SPHK1 DUSP1 DOCK6 FRMD8 TANC1 PCDH7 RPS27L ZNF521 ZC3H12C FMN2 MTHFD1L SHOC2 CAMK1D PKNOX2 TMTC1 F2R RASAL2 ATXN2 FOXP4 CDC42EP2 SQSTM1 MYLK CCN2 TCF7L1

Column: mmc3.xlsx-S2H_esfhyptpm2width_siPGRUP-PROBE
Caption: See also Figures S1–S4 and Tables S1, **S2**  Table S2. Gene Set Enrichment Analysis (GSEA) output summaries and rank lists, related to Figure 1
Genes (462): ASTN2 EGFR PLSCR1 PGM2L1 PHACTR2 MYL12B PICALM MAP7D1 MMP11 SPP1 CHST3 DOCK5 PPP2R1B SULF1 HERPUD1 PAG1 PAK2 ZNF521 CEMIP2 ATP10D PKNOX2 MYO1D DUSP16 LAMA1 CAPN2 SPHK1 WDFY1 PDGFRB RAB8B RAMP2 NTF3 TNS3 PLAT UBAC2 NDRG1 CHCHD10 CDYL SORT1 EDNRA NOX4 SCOC DKK3 HEXB HSPA2 FCHSD2 PTPN9 HERC3 TRAPPC9 NEDD9 IL13RA1 SYT7 DCUN1D3 CAMK2D GNAI1 RTKN2 GABARAPL1 YWHAZ HPCAL1 LRRC32 PRELP SLC12A8 ST3GAL1 ARK2N FMN1 ATP9A HMCN1 NTN4 ACSS3 BACE1 GYPC IGF2R RHOBTB1 CBX7 MTSS2 FUNDC2 FOXN2 KCTD9 RAI14 SHB KCNH1 LPCAT2 CLEC2B LIPA SCFD2 SNX8 DHCR24 UBASH3B AP2S1 AFAP1L1 GLRX2 INSIG2 MOXD1 TMTC1 FXN ANO6 TCF7L1 EXTL3 GADD45GIP1 ADAM17 FOXP4 ARHGAP24 SYDE2 EPAS1 ARFIP1 RPL26L1 GSTO1 MYH9 ENG VPS53 SH2B3 KIRREL3 DHX37 SRGAP1 FAM20A NLK VAC14 HMGA2 LMO4 DAB2 RPS27L DOT1L DUSP10 PPP1R12B ADAM19 NCALD ZNF365 B3GNT2 XAF1 DDAH1 UGDH CAVIN1 TRIB2 CEP120 RNF145 DPP4 CPNE7 FNIP2 CASP1 RAB11FIP2 MAP1B PELI1 PCDH7 ARHGAP10 CALM2 PSMD14 SAMD4B FBXW7 BCL3 ANXA2 DENND2A CHST15 LRRC8A TRNP1 CCDC91 DENND5B GMFB SLC7A11 DNAJB6 DLG5 AAGAB CNST MAP4K4 SYNPO2 UBLCP1 PKIG ADM SLC25A25 DGKI SHROOM3 SPATA13 PPM1B MYL12A RMI2 HUS1 ELOB LPIN2 EPB41 TBC1D1 FAM53B THBS1 MAP2K1 SFI1 PKD2 MAPKAPK2 ITPRIP PLAU STARD13 CRIM1 CDR2 MYO1B MGAT4B PIP5K1C MIPEP CHSY1 ADSS2 GULP1 NRBF2 PDE4B AKAP12 FMN2 SNCAIP CCND3 ATP6V1E1 EXT1 LRRFIP1 ZFHX4 EMP1 CD55 MACF1 ELOVL6 CCND1 ATP6V0E1 SLC67A1 PRDM1 CDK15 S1PR1 ATP6V0A1 SUSD6 ETS1 FRY RAB23 SETDB2 KHDRBS3 ATXN2 DPP9 TEK UTP25 AP4E1 WBP4 JPT1 SACS PRKCE CBLB PLAGL2 TAOK3 NCKAP5 PDLIM5 ARHGEF12 PDGFC VOPP1 MAP4K3 LY6E FGF1 NUAK1 CREB5 TXLNG DOCK2 CEBPB GIPC1 PLCB1 PCDH18 NCKIPSD HAUS6 HK2 HDAC5 MEGF9 UBE2E2 BCL6 NPC1 CDC42EP2 PPFIBP1 ARL13B TSPAN14 CCN1 GBP4 ARHGAP1 BAK1 FRMD6 VCL FILIP1L MYLK BICD1 SGIP1 ZBTB38 TRIM14 CEP97 MCOLN1 MYO1E PTDSS1 ITGB5 SGK1 ARSJ STAMBPL1 PTPN1 HDAC9 SEC62 FGF5 HTR2B TNIP1 ARHGAP18 DOCK4 GMEB1 MYOF MDM2 SH3PXD2B CDK17 VAT1L TNFRSF19 HIGD1A DOCK6 DOCK10 SPTBN1 LNPK C1QTNF6 ABCC4 AFF3 EPN2 ACTN4 GADD45A RCAN1 NEDD4L SLC8A1 MGAT5 DIP2C VCPIP1 TAGLN HHIP IFI30 RUNX1 PCNX2 WEE1 TMEM120B MAMDC2 ATP6V1H SDC4 DENND1A LRP3 F2R FOXN3 LEMD2 ISLR NT5E RASGRP1 LDHA CHRM2 ITGA3 KLF13 RASAL2 RAB31 LACTB ZFAND6 WLS SLC38A1 IRF2BP2 AGAP1 RBM19 CORO2B YWHAB SCLT1 AFF1 RB1 ST6GALNAC5 DAD1 ARHGDIB ELK3 TBX2 COL11A1 PTPRJ FHL2 SNTB1 SPRY1 BCKDK MYO6 LMCD1 NAV2 TRIB1 RTN4 PITPNC1 SH3BP4 BICC1 PLOD1 ZFAND5 STXBP5 NTM RNF24 ORAI1 C1orf198 CPPED1 ARHGEF17 LRRC8C OSBPL8 SCARB1 CDC50A KLF6 NT5C2 ADCY9 TNFRSF1B MEF2D NEK6 MT1E DENND2B FRMD8 INF2 POLR2L BAIAP2L1 CHMP4B CCN2 DYNLL1 DUSP1 SSH1 ELAPOR1 CA12 CTR9 ERRFI1 USP14 EDIL3 DAZAP1 YIPF4 CAMK1D PRELID3A SPRED2 ILRUN ECI2 PCSK7 MT2A ETS2 SH3RF3 ANK2 DES TNFSF4 DCBLD1 SQSTM1 LMO7 ELK1 MME SLC41A3 NIBAN1 RICTOR ITGA2 CYP4V2 RAP1GDS1 CDH2 LATS2 PRR5L CARD16 HSBP1 BCL2L1 TMEM60 SAMHD1 DRAM1 DSE RIN2 PLIN2 ENAH GK RFTN1 SLCO3A1 MYO10 IFIT2 ITGA11 MPHOSPH6 CCNK FTH1 DLC1 SALL1 CPEB4 TANC1 MTHFD1L ABHD4 GLIS3 TAB2 DZIP1

Column: mmc3.xlsx-S2I_dschyptpm2width_siPGRUP-PROBE
Caption: See also Figures S1–S4 and Tables S1, **S2**  Table S2. Gene Set Enrichment Analysis (GSEA) output summaries and rank lists, related to Figure 1
Genes (447): PGM2L1 SALL1 RTN4 EDNRA SH3RF3 SPTBN1 ENAH GSTO1 FAM53B VPS53 MTUS1 CAPN2 NTN4 TNFSF4 ATP10D DES VSTM4 UBE2E2 HGF INSIG2 EMP1 GIPC1 MT1E MME VCL MACF1 CDC42EP2 UGDH ISLR WEE1 BCKDK DRAM1 CCDC91 ADCY9 ELOB MYOF MYO10 ELOVL6 RAMP2 UBAC2 PCDH7 CHST15 MT2A PAG1 MYO6 DSE CEMIP2 BICC1 MAP4K4 NIBAN1 CPPED1 HDAC9 PTPN9 ZBTB38 JPT1 DNAJB6 SHB SFI1 FCHSD2 SLC67A1 ABCC4 PKNOX2 SCLT1 XAF1 FOXP4 SORBS1 TCF7L1 RASL11A NEDD9 ELAPOR1 SLC8A1 ELK3 UBLCP1 LDHA ARHGAP24 SLCO3A1 RUNX1 PELI1 ILRUN SGIP1 S1PR1 PLCB1 NCKIPSD TBX2 AP2S1 DHX37 SUSD6 GLIS3 RNF145 NT5E PTPN1 SDC4 NT5C2 PTDSS1 C1orf198 RPL26L1 ARHGAP1 LNPK DDAH1 PPME1 DOT1L PPM1B RASAL2 IL13RA1 MAP7D1 ENG HIGD1A ST6GALNAC5 PKIG ATP6V1H MGAT4B LAMA1 MMP11 HHIP CDK17 MCOLN1 GYPC CDH2 IGF2R RIN2 ABHD4 BCL3 TBC1D1 CLEC2B MYH9 ATP9A GLRX2 SH3PXD2B EXTL3 HMGA2 ARHGEF12 TMTC1 SPP1 BAIAP2L1 KHDRBS3 RSPO3 LRRC32 CBX7 NEK6 ATP6V0E1 MYO1E MAP1B SPRY1 HUS1 ATP6V1E1 FAM20A RAB31 CHSY1 RB1 KIRREL3 MGP KLF13 MYO1B ARHGAP10 NEDD4L ARHGEF17 NTM NUAK1 MPHOSPH6 PKD2 ARFIP1 LRP3 ARK2N INF2 TAB2 SACS LRRC8A RHOBTB1 FGF1 MAMDC2 SCARB1 LMO4 SSH1 ANO6 BAK1 RCAN1 CCN4 CCN2 TAGLN GADD45GIP1 BCL2L1 DKK3 PDLIM5 WNT2B BCL6 HMCN1 DUSP1 RBM19 CYP4V2 SAMHD1 DCUN1D3 DOCK2 AFF1 HSBP1 LRRFIP1 DZIP1 ZFAND6 GBP4 ZNF438 UTP25 F2R LMO7 HAUS6 BICD1 MTHFD1L YIPF4 HERC3 HEXB SNTB1 MAP4K3 AGAP1 IFI30 CEP97 DENND5B PTPRJ ATXN2 RAP1GDS1 RNF24 GNAI1 EDIL3 NTF3 TRIM14 PLCE1 SRGAP1 USP14 FBXW7 CHST3 FOXN2 MYL12A LATS2 EPAS1 VAC14 PLAU PPP2R1B SPRED2 DLG5 ECI2 DMD HSPA2 PPP1R12B CD55 PRKCE ACSS3 GADD45A SLC12A8 MGAT5 KAZN RAB8B CTR9 CDR2 GK ZNF521 ADSS2 FTH1 PRR5L ATP6V0A1 TXLNG UBASH3B STXBP5 PRELP EXT1 TANC1 PDGFRL COL11A1 PCNX2 SULF1 LMCD1 IRF2BP2 HDAC5 GULP1 RAI14 MAP2K1 DHCR24 GABARAPL1 TEK AP4E1 TMEM60 FMN1 CAMK2D ZFHX4 MIPEP TRIB2 CEP120 RPS27L LACTB ITGA11 PICALM FNIP2 C1QTNF6 ADM ITPRIP AKAP12 AFF3 LIPA STAMBPL1 SPATA13 FMN2 TBC1D8 AAGAB LEMD2 TRPC6 DENND1A FOXN3 SH2B3 DAZAP1 PLOD1 PITPNC1 CITED4 WBP4 POLR2L CAMK1D CA12 SETDB2 KLF6 RICTOR FRMD8 PLAT STARD13 ERRFI1 RASGRP1 DOCK5 ABCA9 SNX8 DCBLD1 CDC50A SORT1 PPFIBP1 CAVIN1 CDYL ZFAND5 CASP1 TSPAN14 SNCAIP DYNLL1 ITGB5 CARD16 PDGFC SYNPO2 MYLK NCKAP5 HTR2B MAPKAPK2 WLS TRAPPC9 DPP9 KCTD9 OSBPL8 DOCK10 PIP5K1C SQSTM1 PRELID3A LPCAT2 SEC62 MYO1D PAK2 DAD1 CALM2 ARHGDIB SLC25A25 PSMD14 NDRG1 MYL12B YWHAB SLC41A3 RFTN1 CHCHD10 FRMD6 VAT1L NAV2 ST3GAL1 FRY TRIB1 GMFB FUNDC2 NPC1 NCALD ANXA2 ADAM17 MTSS2 LPIN2 SH3BP4 CPEB4 DOCK6 ETS1 TNIP1 SCOC DUSP16 CEBPB MOXD1 SCFD2 SAMD4B ANK2 PCDH18 VOPP1 LY6E CHRM2 DPP4 SLC38A1 DLC1 CBLB CPNE7 RAB23 ORAI1 LRRC8C PLIN2 MDM2 DENND2A NRBF2 TNFRSF19 HERPUD1 ARHGAP18 IQGAP2 HK2 DIP2C SPHK1 TNS3 AFAP1L1 ETS2 TNFRSF1B ELK1 MEF2D SGK1 FXN BACE1 RMI2 EPN2 TRNP1 DOCK4 CNST PHACTR2 ITGA3 YWHAZ CCND1 RAB11FIP2 NOX4 PDE4B TMEM120B SLC7A11 ARSJ CHMP4B HPCAL1 GMEB1 CCND3 ADAM19 PLSCR1 NLK WDFY1
